Gene lists read by software from the paper's tables and supplementary files (Rummagene). Names were converted to human gene symbols, whatever the organism studied; row order is not kept.

Genes (6): CTH, CUTA, GGT1, CETN2, PDCD5, NENF
Column: PHY2-7-e13994-s001.xlsx-Table_S3-Unnamed_1
Caption: quantification was done based on nonconflicting peptide intensities (peptide data are available in Table **S1**)  Table S1. HbA1c (end‐point), blood glucose (BG), and raw peptide data from Progenesis software including peptide information. Table S2. Transition list for SRM. RT, retention time. Table S3. Unchanged protein abundances. Table S4. SIMCA statistics. Table S5. Protein with significant levels in the targeted MS analysis. Table S6. Peptides used in the protein identification Table S7. Guide to Proteome Exchange sample names. Figure S1. (A) Albumin excretion rate, AER. (B) Kidney weight, right kidney. (C) Kidney weight per body weight. Kidney weight/body weight was higher in the two STZ mouse groups most likely because their body weights were decreased following STZ treatment compared to the healthy control group. The data is shown with mean and SD and statistical analyses were calculated using one‐way ANOVA with Tukey post hoc test for multiple comparisons. P<0.05 is considered significant  Click here for additional data file

Genes (12): ICOSLG, ALDH4A1, NPTN, AADAT, BRK1, STX7, DAG1, TIMM9, GPX1, S100A6, PODXL, GPX3
Column: PHY2-7-e13994-s001.xlsx-Table_S5-Unnamed_2

Genes (14): STX7, NPTN, PODXL, GPX3, GPX1, BRK1, GOT2, TIMM9, S100A6, DAG1, AADAT, NR1I4, ALDH4A1, ICOSLG
Column: PHY2-7-e13994.nxml--Short_name
Caption: Shotgun MS analysis resulted in the identification of **1**  Proteins with SRM MS Verified Significant Protein LevelsSTX7P20D1DAG1GPX1S100A6CAR2AT1A1ICOSLTIM8ATIM9BRK1F151AGOT2PODXLAADATSYEPALDH4A1CATAGPX3NPTN

Paper: PMC6389751
